Paper: PMC4016419
Source: Rummagene, which extracts columns of genes from supplementary tables. Genes are given as human symbols even where the study used another organism, and not in the table's order.

Column: 2045-824X-6-3-S3.xlsx-eribulin_treatment_of_HUVECs-Eribulin_treatment_of_HUVECs
Caption: In HUVECs, eribulin significantly altered expression of **3**  Additional file 3List of genes with significantly changed expression level in HUVECs and HBVPs after the treatment with eribulin or paclitaxel. Genes with signal intensities >100, p-values < 0.05 and fold change levels of at least 1.5 compare to control are shown. Each treatment was conducted in triplicates. FC = Fold Change  Click here for file
Genes (311): SLC7A5 ICAM1 CDC45 KIF2C TMT1A PARP1 AURKA RAD18 UNG LEPR KIF23 HMOX1 C18orf54 RFC2 ESPL1 PRR11 NUSAP1 ZNF276 NCAPD3 ABHD10 DTL HLCS RNF26 TOP2A EIF4A2 TACC3 FOXM1 CENPI POC1A BUB1B BRD2 KNTC1 UHRF1 CSF1 GAREM1 H2AX CCNB1 TCIM PSAT1 CLCN4 BHLHA15 TIMELESS ANKRD18A CDCA8 CEP55 KIF18B TCF25 WDR76 INCENP INSIG1 NUF2 PLK1 PKDCC FUS RRM2 RGMB DCLRE1B HTR1B RRM1 STC1 DSN1 GTSE1 CDCA4 ASPM OIP5 CENPN SMC2 BUB1 DNMT1 SKA3 RBL1 SFXN2 KNL1 CKS2 USP1 UBR7 DIS3L MIS18A CCNB2 TOE1 KPNB1 NEIL3 SUV39H1 TP53INP1 YARS1 MAT2A APLN CIT TOPBP1 LCORL UAP1 PHF19 TMEM231 KIF11 CDK2 ANGPTL4 TTF2 AGFG1 UBE2C HMGB2 EXOSC2 CIP2A ALDH1L2 H1-1 H1-3 KIF4A SUV39H2 SNRPD1 CCDC137 CENPA PBK TXNIP H1-5 SHCBP1 H2AC20 PSIP1 PRC1 COL6A2 MCM6 ATAD2 FEN1 EMP2 CDC25A SGO1 ST7L MCM2 CHAC2 PM20D2 H1-4 PCLAF BIRC5 HJURP NNMT BAG2 MSH6 SKP2 SMC4 AK5 WDHD1 LYAR CDCA2 SGO2 BTG2 HROB GEN1 POLE MSRB3 AARS1 LMNB1 GPI STIL RFWD3 LNPK CBX5 GINS2 ALG10 SACK1D FBLN1 KPNA2 TRIP13 LMNB2 MMP14 RFC3 CKAP2 NFIX ACACA SLFN11 ATP11B TICRR PTP4A2 KIFC1 SESN1 CDC20 HELLS NUP155 NCAPG2 SLC35F6 H2BC5 FANCG ABHD17A RAD51 ARHGAP19 ELOVL6 CSRP1 CHAF1A MZT1 GINS4 NUCKS1 MASTL SAT1 KIF18A DIAPH3 PTGS2 NRM FIGN GMNN POLD3 XRCC2 CDCA5 NCAPH NES CSE1L FANCI AURKB INA MCM5 MYBL2 KIF14 CENPE NUP107 BRI3BP SMC1A ZBTB2 YEATS4 PIEZO1 TP53I3 MCM4 CCL2 RACGAP1 KLF7 ASF1B NDC80 H2AC6 E2F1 SPDL1 CACYBP MCM3 NDC1 SLC25A19 TPX2 TUBB CDC25B FAM111B SKA1 ARL6IP1 TMPO TMEM121 WBP11 UBE2A YIPF6 RGS4 RRP15 HDGF NCAPD2 FASN KHK CEP78 POLA2 DRAXIN IGF2BP2 POGLUT3 MMS22L LHX1 CMSS1 ZNF148 BARD1 ADAMTS12 HMMR IQGAP3 MKI67 ANLN TTK SEPTIN10 KIF20B CACNG8 SKA2 SLC39A9 SPC24 PFAS ERO1A FAS SPDEF KIF15 PSMD11 SPECC1 BBX TMEM97 MCM7 ZWILCH H1-2 SCD LDLR MELK LPXN ECT2 CDKN1A SPIN4 MARS2 FBXO5 NEMP1 H2BC14 ARHGAP11A TK1 DHCR24 CENPO DHCR7 PHGDH SLC1A4 KIF20A SYDE2 E2F8 EML4 KIF22 ENPP1 EXOSC9 SLC1A5 POLD1 NEK2 ZWINT ATP11A SNN

Column: 2045-824X-6-3-S3.xlsx-paclitaxel_treatment_of_HUVECs-Paclitaxel_treatment_of_HUVECs
Genes (344): H2AX LMNB1 SELENOI EXOSC9 GEMIN5 YEATS4 LCORL TTK CHAF1A HROB DDX21 PRDM15 FEN1 E2F8 RACGAP1 NUSAP1 BTG2 NR2C2AP NCAPG2 ABHD10 ARHGAP28 H1-4 TFRC UAP1 SKA1 POC1A KHK SNED1 PHTF2 FAS STC2 CENPI KIF18A NUF2 CIT SPECC1 FANCI CKS2 RFC2 CDCA8 AK5 PDSS1 CAD NUP107 KIF15 DIS3L CSE1L GEN1 LMNB2 ATAD2 LYPD1 G0S2 ENPP1 EIF4G1 CDCA2 MSMO1 INSIG1 RPE TP53INP1 SLC7A5 NRG1 FARSB CIP2A DKK1 TIMELESS TMEM231 MAP3K20 XRCC2 SMC4 SPIN4 ARSJ MCM4 BUB1 NUP155 ANLN KIFC1 SMC2 ACE MYBL2 CENPN NDFIP1 C18orf54 DHX9 FANCG TXNIP EIF4A2 USP1 PTGS2 NRM TK1 ASF1B PLK1 ZWINT EIF1AX ALDH1L2 ZWILCH PGF KIF22 ARHGAP11A PIMREG ANKRD1 SPDL1 EXOSC2 KIF2C HDGF SKA3 ELAVL1 CEP85 NEK2 PRR11 ACACA CKAP2 TTF2 SKP2 LYAR LYVE1 APOD DHCR7 SGO1 HMGB2 PRC1 CDKN1A TRIP13 ABHD17A TOX POLE TMPO ZBTB2 TSPAN13 STIL CSF1 SPC24 ICAM1 FIGN RAD51 CDCA5 KIF4A KPNB1 RGS4 CDC20 SLC25A19 PHGDH CEP78 NF2 RRM2 OIP5 SUV39H2 STC1 MGARP HELLS ERCC6 SACK1D RUNX1 PTX3 ZNF276 TMEM97 KNTC1 FAM13A CDK5RAP2 KIF11 BZW1 NUCKS1 CLCN4 PNPT1 PRRX1 DARS2 BIRC5 RPF2 CENPE GTSE1 DCLRE1B CENPA H1-5 CACNB3 PBK KIF20A RIOK1 ESPL1 HJURP CLIP3 VEGFC ASPM MARCHF4 TAPT1 MMP14 RBL1 AURKB YARS1 ELOVL6 CEP55 IQGAP3 PFAS PM20D2 RCC1 MKI67 MASTL PTP4A2 BRI3BP PCLAF MIS18A MELK NCAPD2 CDC45 CCNB1 TACC3 UBE2C TCP11L2 MAK16 RRM1 H2AC20 DSN1 C1orf35 ZNF71 POLA2 GINS2 APLN NEMP1 SSR3 BUB1B H1-1 AFG2A GINS4 G2E3 CCNB2 DTL ADAMTS4 MCM5 TP53I3 SHCBP1 NCAPD3 KIF18B E2F1 MTHFD1 RNF26 RFWD3 BAG2 DIAPH3 IL33R FASN CHST1 WDR76 SUV39H1 CDCA4 H1-3 NEGR1 FBXO5 KNL1 PARP1 SNRPD1 KPNA2 UTP15 FST CACYBP AMD1 NEIL3 CTIF MGP TICRR KIF20B ECT2 BARD1 NDC80 GAS2L3 ELOVL4 SGK1 WDHD1 FOXM1 SGMS2 PSAT1 FKBP5 GMNN INCENP TPX2 SQLE MCM3 HTR1B CCT5 AURKA RFC3 POLD3 RAD18 SLC1A5 MCM2 GGH PLEK2 GPRC5B TOPBP1 UHRF1 HMGCS1 GMFG NEXN LDLR NDC1 PA2G4 CDC25B MCM6 MMS22L MAT2A KNSTRN DHCR24 H2BC14 MSH6 H2BC5 KIF23 FAM111B SMC1A CCN2 ODC1 LYRM7 DYNC1H1 TCIM SCLT1 MZT1 ARHGAP19 CXCR4 H1-2 SGO2 HMOX1 TROAP CMSS1 CCL2 CHAC2 MCM7 SLC13A4 KIF14 DNMT1 KLHL24 SULT1B1 NCAPH TOP2A PHF19 CDC25A SKA2 SCD PSMD2 ANKRD18A CENPO TOE1 RASSF2 HMMR COQ2 MARS2 VARS1 SFXN2

Column: 2045-824X-6-3-S3.xlsx-eribulin_treatment_of_HBVPs-Eribulin_treatment_of_HBVPs
Genes (162): HOXB2 ITGA8 PRDM15 PAQR3 ATAD2 SACK1D GREM1 F2RL1 MCM7 ARHGAP29 BNC1 RGS2 CKAP4 WDR76 ZWINT ORAI3 SCARB2 TIMP4 SERPINB2 CPA4 ROR1 ITPKB FGD6 SKIL MAOA TNIK CCL2 ZMYND8 LIFR ADGRG6 FTL FAM111B NNMT YPEL2 SLC19A1 PIGW DTL STX11 B4GALT5 SESN2 WDHD1 H1-3 MCM5 SLC7A11 PGF NIN H1-1 MOB3A TP53INP1 NME1 GINS2 SAT1 ULBP1 TMPO ASF1B PCDH10 E2F8 FBLN5 ZFPM2 GDF15 CREBRF GCNT1 TBL1X FEM1B CEBPB H2BC14 TNFRSF10C KPNB1 MDM2 SLC7A8 INSYN2B PPM1L H1-0 DHX36 PRSS12 CDC45 COLEC12 MCM6 TGFB3 MYOCD EDA2R ANGPTL4 TNFAIP1 RFC2 TJP1 SYTL4 TNPO1 INA CYFIP2 FANCI ABHD4 SLC6A6 EPHX1 FBXO5 FTH1 STC1 ENC1 H2AC20 MAPK1IP1L NOTCH3 COL5A2 HELLS PUS7L ENTPD5 F2RL2 ZFAND3 SH2D4A ANAPC11 SGMS2 FBXO32 H2AC6 NFATC2 PRXL2A CCBE1 EFEMP1 HNRNPF BTG2 USP53 INAFM1 MMP1 TUBB4B SKP2 DUSP4 PPARG UHRF1 PSME3 CBLB RRM2 SFXN2 PAFAH1B1 PTX3 CXCL8 H1-5 U2AF2 CSE1L NFYA HCN2 CLSTN2 KLHL24 SERPINB8 POLA2 ADAMTS1 SRXN1 TICRR LIPG DKK1 FST EPHA7 MCM4 SLC16A6 SRSF1 GPRC5B PFAS CCN1 AAR2 DDX3X WNT2B HSPA4L SNX33 MCM3 ITGA11 MAGED2

Column: 2045-824X-6-3-S3.xlsx-palitaxel_treatment_of_HBVPs-Paclitaxel_treatment_of_HBVPs
Genes (393): DNAJC16 CMSS1 FAM111B CHST11 JUNB NR1D2 NCKAP5 DPH3 PPP2R5A H1-1 ITGA1 PTGS2 SLC2A12 ART4 GCNT1 DBT SLC1A5 CHP1 SGK1 RAPGEF2 SCYL3 HOXB2 TRIM2 CPD DOCK10 LIN7A TM9SF4 MEGF8 HMGN4 TINAGL1 BBS4 CCN1 NDRG3 PLK2 UBE2E1 CDH11 VDAC2 FAM13A TAF7 DCAF15 POLR2A PTX3 ZNF207 CAVIN2 NFIL3 EDNRA MACIR LACC1 TM4SF18 RGS2 HSPA4L DUSP1 RPL12 GABARAPL1 SPATA18 RNF14 FEM1B KPNA4 NFKBIA TUBB DNAJB8 EDA2R KDR ZNF384 CPE USF3 SPECC1 GIGYF2 ZNF664 CSNK1A1 PNMA1 KCNN4 TAX1BP1 ADAR ATP11A MEX3C FUCA1 GPX1 HACL2 SRXN1 YPEL2 PTPRF SESN2 PHF5A PTP4A1 IGF2BP3 TSPAN5 UFC1 MSRB1 ZC3H6 PTP4A2 STC2 PODNL1 WNT2B TP53INP1 CBLB SP3 NFYA POLG2 EI24 NAA50 HHIP MXRA5 TYW2 GPRC5B F2RL2 APOD SESN3 TNFAIP3 COL6A3 DNAJB4 NAV1 CTNNA1 CHMP1B TAF9 THEM4 SH2B3 MAPK1 DHX36 MCM5 GCC2 DFFA HDLBP ZNF654 H2AC20 UTP3 ANTXR2 JUN SSR3 SLC35F6 SNX33 IL33R CREBRF WDFY3 MARCHF4 PSTPIP2 PMAIP1 ATP9A MYO9B H2BC14 RNF135 SOCS6 DCTN6 PDGFA ARIH1 GASK1B PRRX1 CD68 BRD4 TIMM22 TUBB3 H1-3 ICMT SLC25A23 PDE7B STK25 SNX27 PRNP ACSL1 TCEAL8 NUMBL EPCAM KITLG CCND1 SACK1D HLA-E NARS1 MTDH ACVR2B PGRMC1 JADE3 ITGAV WFS1 ATP6AP1 DCAF17 GTPBP1 FOXO3 LAMC1 ECSCR TOR1AIP2 WIPF2 RBM41 FTH1 FHL2 MDM2 RANBP3L TPST2 TMT1A AP1G1 FASN DSEL ERAP1 BNC1 MET EIF3L THRAP3 ERAP2 JTB PSMD8 MMP1 FXR1 TXLNA DNAJC8 IGFBP1 RRM2B DNAJB6 C6orf62 AURKB MAPKAPK3 ZKSCAN1 TNFRSF10C MTCL2 VAPA FBXL7 ANKRD1 DDX5 NUDT14 MYADM CDKN1A NUDT4 GJC1 G0S2 TRANK1 HOXB4 SH2D4A C3orf38 NCOA3 PEBP1 PPP2CA P3H4 RBMX STAT3 PPM1D MYDGF SPSB1 ATP7A CCNI MAGED2 CABYR PPP1CB TTC33 C6orf89 ZBED3 CCDC86 CYBRD1 CNST SLC17A9 ALDH6A1 PSMD2 CSNK1G2 HLCS ATMIN WSB1 TMOD3 MOSMO MARCHF3 TTC19 SYAP1 PNPO ASF1B SERPINB2 FBXO34 EPC2 ZNF518B DYNLT1 FOXN3 TOR4A STX18 OCRL RPS23 ULBP1 NR2F6 SSU72 FAS PRDM15 HPN MPZL1 H1-5 SMIM12 CTSO ARL10 SF3B6 MRPL10 NQO1 RASL10A CD46 GCM2 BTG2 LMNA IL13RA1 TNFRSF10B SAT1 C7 CCN2 TRIM38 TMEM68 ANGPTL4 ZC3H11D DDX3X ROR1 PLA2G12A MRPL44 TNFRSF21 SECISBP2L ZNF268 ANGPT2 FN1 GDF15 ERRFI1 SNX2 KEAP1 TFDP3 POT1 NEDD4L MOB1B H1-0 ADCY2 ZNF75A MCUR1 TXNIP TMEM39A BOD1L1 MAGED1 FKBP8 ADAMTS9 CYFIP2 HBP1 LAPTM5 PPM1L CDC45 KLHL24 RHOU FBLN2 ZNF480 EMCN ERLEC1 ZNF382 DDX17 INA CXCL8 RAB27B CSRP1 NEDD9 ZNF146 RPAP2 SPNS1 CREG1 CCDC51 FAM13B MAML3 MAT2A SLC2A1 SERP1 SOD1 HEXB ARHGAP28 ATG12 FBXO28 ZFP90 FSTL1 SAR1B SPRED2 PXDN EPHA7 ZFYVE16 BAMBI FBXO32 CPNE1 CARD6 CHMP2B SAMD9 SULT1C4 PLXNA2 MIDN TMTC4 SLC26A2 CSE1L SULF2 RAB13 RYBP FNBP1L TGM2 CXCL12 IGFBP5 NFE2L2 DLG4 CAPN7 CCBE1 MFAP2 DUSP22 SESN1 TOB1 MCFD2
